Paper: PMC4363342 (part 2 of 2)
Source: Rummagene, which extracts columns of genes from supplementary tables. Genes are given as human symbols even where the study used another organism, and not in the table's order.

Column: 12920_2015_84_MOESM2_ESM.xls-NA12878_dbsnp137_exonic_SNPs-Unnamed_3
Genes (2309): A4GALT, AAMDC, AARS1, AASDH, ABAT, ABCA12, ABCA5, ABCA6, ABCA7, ABCB4, ABCB6, ABCC10, ABCC4, ABCF2, ABL1, ABR, ABRAXAS2, ABT1, ACAD9, ACADM, ACAT2, ACBD4, ACBD5, ACIN1, ACKR1, ACO1, ACO2, ACOX3, ACSF3, ACSL1, ACTR2, ACTR5, ACTR8, ACVR2B, ADAM15, ADAM17, ADARB1, ADCK1, ADCK5, ADD1, ADGRA3, ADGRD1, ADGRE1, ADHFE1, ADIRF, ADNP, ADNP2, AFF3, AFF4, AFG3L2, AGBL5, AGER, AGFG1, AGGF1, AGL, AGO2, AHCTF1, AHDC1, AHR, AHRR, AHSA1, AICDA, AIF1, AIFM2, AIMP2, AKAP1, AKAP13, AKAP9, AKIP1, AKNAD1, AKT2, ALAD, ALDH16A1, ALDH18A1, ALDH5A1, ALDH9A1, ALG12, ALG8, ALG9, ALKBH1, ALKBH3, ALMS1, ALOX12, ALPK1, ALPK2, ALS2, AMACR, AMFR, AMMECR1L, AMPD2, AMPD3, AMZ2, ANAPC4, ANK1, ANKH, ANKIB1, ANKLE1, ANKLE2, ANKRD12, ANKRD13A, ANKRD26, ANKRD42, ANKS1A, ANKS3, ANLN, ANO10, ANO9, ANP32E, ANXA2R, ANXA4, ANXA6, AP1B1, AP1G2, AP2A2, AP2M1, AP3B1, AP4M1, APBB2, APC, APEX1, APOBEC3H, APOL3, APPL2, ARAP1, ARAP2, ARCN1, ARFGAP3, ARHGAP12, ARHGAP19, ARHGAP21, ARHGAP24, ARHGAP45, ARHGAP9, ARHGEF11, ARHGEF12, ARHGEF25, ARHGEF28, ARHGEF35, ARHGEF39, ARID1B, ARID4A, ARL2BP, ARNT, ARRB2, ARRDC2, ARSB, ARSG, ART3, ASAH1, ASB1, ASB16, ASB2, ASB6, ASCC2, ASCC3, ASPH, ASPM, ASPSCR1, ASTN2, ATF6, ATG14, ATG16L1, ATG2B, ATG4D, ATG7, ATG9A, ATM, ATP10D, ATP23, ATP2A1, ATP2A3, ATP2B1, ATP5IF1, ATP6V0A2, ATP9B, ATR, ATRN, ATXN3, ATXN7, AVL9, AXIN1, AZIN1, B3GALNT2, B4GALT3, BABAM1, BACE1, BAIAP2L1, BARD1, BAX, BAZ1A, BCAS1, BCKDK, BCL2, BCL2A1, BCLAF1, BDH2, BDP1, BHLHE40, BICRAL, BIN1, BIRC6, BLTP1, BLTP2, BLVRA, BMP8A, BMS1, BNIP2, BOLA1, BOLA2, BORA, BRCA2, BRD10, BRD2, BRD9, BRPF3, BRWD1, BTN2A1, BTN2A2, BTN3A1, BTN3A2, BTN3A3, BUB1B, BUD13, C11orf24, C11orf58, C12orf43, C12orf60, C14orf119, C15orf40, C19orf44, C1QTNF6, C1orf105, C22orf23, C2CD2, C2CD3, C3orf38, C9orf72, C9orf78, CABIN1, CABLES2, CACNB1, CACTIN, CAD, CALHM2, CAMK1, CAMK1D, CAMK2G, CAMK4, CAMKK2, CAMTA2, CAND1, CAPG, CAPN1, CAPN10, CAPN2, CAPRIN2, CAPZA2, CARD11, CASP10, CASP7, CASP8, CAST, CASZ1, CAT, CATSPER2, CAV2, CBS, CBX7, CBX8, CC2D1A, CCDC107, CCDC137, CCDC138, CCDC167, CCDC50, CCDC6, CCDC77, CCDC78, CCDC86, CCDC88B, CCDC9, CCDC90B, CCDC91, CCDC93, CCHCR1, CCL22, CCL25, CCM2, CCNB1, CCND2, CCND3, CCNT1, CCP110, CCR6, CCSAP, CCT6B, CCT8, CD109, CD180, CD19, CD200, CD226, CD27, CD300A, CD37, CD40, CD44, CD52, CD79B, CDC123, CDC20, CDC25B, CDC6, CDCA2, CDCA7L, CDK10, CDK5RAP1, CDK6, CDKL1, CDKN1B, CDT1, CELF2, CENPC, CENPF, CENPM, CENPO, CENPU, CEP164, CEP19, CEP192, CEP350, CEP41, CEP44, CEP57, CEP63, CEP70, CEP72, CEP85, CEP85L, CEP89, CEPT1, CERK, CERS2, CERS4, CERS5, CFAP263, CFAP68, CFAP97, CFDP1, CFLAR, CGGBP1, CHAF1A, CHCHD2, CHCHD6, CHD1L, CHD4, CHD8, CHERP, CHID1, CHMP7, CHPT1, CHRNA5, CHSY1, CHTF18, CHUK, CIAO2A, CIAPIN1, CIB1, CIB2, CIDEC, CINP, CIP2A, CIT, CKAP2L, CKB, CLCC1, CLCN3, CLDN12, CLEC17A, CLEC2D, CLIC6, CLIP1, CLIP4, CLPTM1, CMPK2, CMSS1, CMTR2, CNNM2, CNOT1, CNOT12, CNPY3, CNR1, CNTNAP1, CNTRL, CNTROB, COA1, COASY, COG1, COG3, COG4, COG8, COL19A1, COL24A1, COL4A3, COMT, COPE, COPRS, COPS3, COPS5, COPS7A, COQ10A, COQ5, COX20, COX4I1, CP, CPEB4, CPNE1, CPNE3, CPNE5, CPNE7, CPSF7, CPT2, CR1, CR2, CRACR2A, CRACR2B, CREB3L2, CREB3L4, CRELD1, CRELD2, CRIM1, CRNKL1, CRTAP, CRTC2, CRTC3, CRYBG3, CRYL1, CRYM, CRYZ, CSF2RB, CSGALNACT2, CSKMT, CSNK2B, CSRP1, CSTA, CSTF3, CTDP1, CTDSP1, CTNNA1, CTNND1, CTSB, CTSS, CTTN, CTU2, CUEDC2, CUL2, CUL9, CUX1, CWC22, CWC27, CWF19L1, CWF19L2, CXCL10, CXCR5, CYB5A, CYB5R2, CYB5R3, CYBC1, CYP1B1, CYP20A1, CYTH3, CYTH4, DAB1, DAD1, DAPP1, DAXX, DCAF13, DCAF15, DCAF4, DCAF6, DCBLD2, DCP2, DCPS, DCTN5, DCUN1D3, DDB2, DDHD1, DDHD2, DDIT4, DDR1, DDRGK1, DDX18, DDX20, DDX23, DDX24, DDX41, DDX50, DDX51, DDX55, DDX60L, DEF6, DEGS1, DENND1C, DENND3, DENND4C, DENND5A, DENND5B, DEPDC5, DERL1, DET1, DGKE, DGKH, DGUOK, DHDDS, DHRS1, DHRS13, DHTKD1, DHX34, DHX37, DHX38, DHX57, DHX58, DIAPH3, DIDO1, DIMT1, DIP2A, DIPK1A, DIS3, DIS3L, DLAT, DLD, DLG1, DLG4, DLG5, DLGAP2, DLGAP5, DMAC1, DMAC2L, DMAP1, DMTF1, DMWD, DMXL1, DMXL2, DNAAF10, DNAH1, DNAH17, DNAJA3, DNAJC15, DNAJC18, DNAJC30, DNAJC4, DNASE1L3, DNASE2, DNHD1, DNM2, DNMBP, DNMT1, DNMT3A, DOCK10, DOCK6, DOCK8, DOP1B, DPAGT1, DPCD, DPH1, DPH3, DPP3, DPY19L3, DPYD, DSG2, DST, DTX3L, DUOX1, DUSP10, DUSP11, DUSP18, DVL2, DYNC2LI1, DYRK2, EBF1, EBI3, EBLN2, EDEM3, EDN1, EEA1, EED, EEF1G, EEF2KMT, EFCAB11, EFHC1, EHBP1L1, EHD4, EHMT1, EHMT2, EID3, EIF2AK1, EIF2B3, EIF2B4, EIF3G, EIF3L, EIF4A3, EIF4ENIF1, ELAVL1, ELF1, ELL3, ELMO1, ELOA, ELP2, ELP6, EMC1, EMC8, EME2, EML3, ENDOD1, ENG, ENGASE, ENO3, ENOSF1, ENPP2, ENPP4, ENPP5, ENPP7, ENTPD1, ENTPD4, ENTPD7, EP300, EP400, EPB41L2, EPHB1, EPHX1, EPHX2, EPS15, EPS8L2, ERAL1, ERBB2, ERCC1, ERCC2, ERCC3, ERCC4, ERI1, ERI2, ERLEC1, ERO1B, ESCO1, ESCO2, ESD, ESF1, ESPL1, ESS2, ETAA1, ETFDH, EVC, EVC2, EVI5, EXO1, EXOC1, EXOC3, EXOC7, EXT1, F13A1, FAAP24, FABP6, FAHD1, FAIM, FAM107B, FAM114A1, FAM114A2, FAM135A, FAM161A, FAM162A, FAM174A, FAM177A1, FAM194C, FAM221A, FAM222B, FAM234A, FAM76B, FAN1, FANCA, FANCD2, FANCD2OS, FANCI, FANCL, FARP1, FARS2, FASN, FASTKD1, FBXL20, FBXL4, FBXL6, FBXO16, FBXO34, FBXO5, FBXO6, FCHO1, FCHSD1, FCRLA, FCRLB, FCSK, FDXACB1, FDXR, FECH, FHIP1B, FHIP2A, FHIT, FHL3, FIG4, FKBP15, FLNB, FLOT2, FLVCR2, FLYWCH1, FMNL1, FMNL2, FMO4, FOCAD, FOXK1, FOXN2, FOXRED1, FRA10AC1, FRG1, FRMD8, FRYL, FSAF1, FTSJ3, FUCA2, FYCO1, FZD3, FZD6, GAA, GABBR1, GABRR2, GAK, GAL3ST4, GALNT18, GALNT2, GANC, GATB, GATC, GBA2, GBE1, GBP2, GBP3, GBP4, GCAT, GCC1, GCDH, GCFC2, GCH1, GCN1, GCNT7, GDAP1, GDF5, GEMIN4, GFER, GFM1, GFM2, GFUS, GGCT, GGCX, GGH, GGNBP2, GHR, GIMAP2, GIMAP7, GIN1, GINS2, GIPR, GLCCI1, GLIPR1, GLO1, GLRX, GLT1D1, GM2A, GMDS, GMPR, GNG11, GNG8, GNL1, GNPAT, GNPTAB, GNRH1, GOLGA3, GOLGA5, GOLGB1, GP1BA, GPAM, GPANK1, GPATCH1, GPATCH8, GPNMB, GPR155, GPR180, GPR183, GPT, GPX4, GRAMD1A, GRAMD2B, GSAP, GSDMB, GSDME, GSKIP, GSTM3, GSTP1, GTF2E1, GTF2H3, GTF2H4, GTF3C2, GTF3C4, GTPBP10, GTPBP4, GXYLT1, GYG1, GZF1, H2AZ1, H3C12, H6PD, HAAO, HACD4, HACL2, HAPLN3, HAX1, HCLS1, HDAC3, HDAC4, HDAC5, HDAC7, HDHD3, HDHD5, HDLBP, HEATR3, HEATR4, HECTD1, HECTD3, HELB, HELLS, HERC2, HERC5, HEXD, HIPK1, HIVEP1, HIVEP2, HIVEP3, HLA-DMA, HLA-DMB, HLA-DOA, HLA-DPA1, HLA-DQA1, HLA-DQB2, HLA-DRA, HLA-F, HLCS, HLTF, HMGB1, HMGN3, HMGXB4, HNRNPA1L2, HNRNPH3, HNRNPU, HOMER3, HOXB2, HPS1, HPS3, HPS4, HROB, HS1BP3, HSD17B1, HSD17B11, HSD17B4, HSPA4L, HSPA9, HSPD1, HSPH1, HTT, HYCC1, HYI, HYLS1, HYPK, IAH1, IBTK, ICAM1, ICAM3, ICAM5, ICE1, ICOSLG, IFI16, IFI30, IFIH1, IFITM2, IFT172, IFT38, IFT46, IFT52, IFT74, IFT80, IGF2BP3, IGF2R, IGHMBP2, IKZF3, IL10RA, IL12RB1, IL15, IL16, IL17RB, IL1A, IL1B, IL2RA, IL32, IL4R, IL6R, ILF3, ILK, IMPACT, INO80, INO80D, INPP1, INPP4A, INPP5A, INPP5B, INPPL1, INSR, INTS13, INVS, IPO11, IPO4, IPO5, IQCC, IQCE, IQGAP1, IQGAP2, IRAG2, IREB2, IRGQ, ISG20L2, ISOC1, ITFG2, ITGA4, ITGA7, ITGAL, ITGAX, ITGB1BP1, ITGB2, ITGB3, ITPKB, ITPR1, ITPR2, ITPR3, JAG1, JAGN1, JARID2, JDP2, JMJD1C, JMJD8, JMY, KANK2, KANSL1, KAT6A, KAT8, KATNB1, KAZALD1, KBTBD2, KCNA3, KCNMB2, KCNN3, KCTD10, KCTD18, KCTD21, KCTD3, KDM1B, KDM3B, KDM4B, KDM4C, KDM5B, KDSR, KEAP1, KHK, KHNYN, KIAA0753, KIAA1217, KIAA1328, KIAA1549L, KIDINS220, KIF14, KIF16B, KIF18B, KIF1B, KIF20B, KIF2C, KIF3B, KIFC1, KIZ, KLHDC4, KLHDC7B, KLHL18, KLHL3, KLHL36, KLHL6, KMO, KMT2C, KNL1, KPTN, KRI1, KRR1, KRTCAP3, KTN1, L3HYPDH, L3MBTL2, L3MBTL3, LACTB, LAMC1, LAMP3, LAMP5, LAMTOR4, LAPTM5, LARGE1, LARP1B, LARS1, LAT, LCMT2, LCP1, LCTL, LDAF1, LDLR, LETMD1, LGALS3, LGMN, LHPP, LHX4, LIG1, LIG3, LILRB1, LIMD1, LIPA, LITAF, LMAN1, LMBR1, LMBRD1, LMBRD2, LMNA, LMNB1, LMNB2, LMTK2, LNPEP, LNX2, LONP1, LPCAT1, LPIN1, LRBA, LRIG1, LRP5, LRP8, LRPAP1, LRPPRC, LRRC27, LRRC47, LRRC7, LRRK1, LRRK2, LSM5, LSS, LTA, LTBP4, LTN1, LUC7L, LXN, LY9, LYRM4, LYSMD4, LYST, MACC1, MAD2L1BP, MAML1, MAN1A1, MAN2A1, MAP2K3, MAP3K1, MAP3K11, MAP3K2, MAP3K9, MAPK11, MAPK8IP3, MAPKBP1, MAPRE3, MARCHF1, MARCHF7, MARCHF8, MASTL, MAT2A, MAU2, MAVS, MAX, MBLAC2, MBOAT7, MCAT, MCCC1, MCCC2, MCM10, MCM7, MCM8, MCM9, MCOLN2, MCPH1, MCTP1, MCUB, MCUR1, MDC1, MDN1, MEAK7, MECR, MED10, MED13L, MED16, MED20, MED24, MED26, MEI1, MELTF, METAP2, METTL1, METTL22, METTL4, MFAP1, MFAP3, MFSD6L, MGME1, MGST3, MICA, MICB, MIDEAS, MIEF1, MIER1, MKI67, MKRN2, MLF1, MLX, MMAA, MMAB, MMADHC, MMP7, MMS19, MMS22L, MMUT, MOAP1, MOB3A, MOCS3, MON1B, MON2, MOV10, MOXD1, MPC2, MPHOSPH8, MPHOSPH9, MPND, MPPE1, MPRIP, MPV17L2, MR1, MRI1, MRM3, MRPL10, MRPL11, MRPL18, MRPL19, MRPL23, MRPL28, MRPL4, MRPL42, MRPL45, MRPS24, MRPS9, MRS2, MRTFA, MRTO4, MSH6, MSRB2, MT1A, MT2A, MTERF1, MTERF2, MTERF4, MTFMT, MTG2, MTHFD1, MTHFR, MTHFSD, MTIF3, MTMR2, MTRF1L, MTRR, MUL1, MUS81, MUTYH, MVK, MX1, MX2, MXD3, MYH10, MYH9, MYL5, MYLIP, MYO18A, MYO19, MYO1E, MYO6, MYO9B, MYOT, MYSM1, MZT1, NAA35, NAA38, NAA60, NAAA, NACA, NACA2, NAGK, NAGS, NANS, NAPA, NAV2, NBEAL2, NBN, NCAPD2, NCAPH2, NCK1, NCKAP1L, NCLN, NCOA5, NCOR2, NDC80, NDST1, NDST2, NDUFA10, NDUFA7, NDUFA8, NDUFAF1, NDUFS1, NDUFS2, NDUFS4, NDUFS7, NDUFV3, NECAB3, NEDD4, NEDD9, NEFH, NEIL2, NEK1, NEK2, NEK8, NEURL2, NEURL4, NFATC1, NFE2L1, NFKB1, NFKBIA, NFRKB, NFU1, NFYC, NID1, NIF3L1, NIN, NIP7, NIPAL2, NKX6-3, NLGN2, NLRC5, NLRP2, NLRP7, NMB, NMI, NMRK1, NMT1, NNT, NOB1, NOC3L, NOD2, NOP56, NOP9, NOPCHAP1, NOTCH1, NOTCH2, NPAT, NPIPB7, NPR2, NQO1, NR2C2, NR3C1, NRBP1, NRF1, NRIP2, NSA2, NSFL1C, NSL1, NSUN2, NT5C2, NT5DC3, NT5DC4, NTAN1, NUBP1, NUBP2, NUCB1, NUCB2, NUDCD1, NUDT13, NUDT18, NUDT5, NUDT6, NUDT8, NUFIP2, NUGGC, NUP107, NUP155, NUP214, NUP58, NUP93, OCIAD1, ODF2L, OGDHL, OGFOD3, OGG1, OMA1, OPA1, OR52N4, ORC3, ORC5, ORMDL1, OS9, OSBP2, OSBPL7, OSCP1, OSGEP, OVCA2, OXA1L, OXER1, OXLD1, OXNAD1, OXR1, P2RX4, PACC1, PACSIN2, PAIP2B, PANK4, PAPOLB, PAQR8, PARP14, PARP15, PARP16, PARP2, PARP4, PARP9, PARS2, PARVB, PASK, PATJ, PBK, PBX2, PBXIP1, PCM1, PCNT, PCNX1, PDCD11, PDCD6IP, PDE12, PDE4B, PDE7A, PDIA5, PDLIM1, PDLIM4, PDLIM5, PDXDC1, PDXK, PDZD8, PECAM1, PECR, PEMT, PER2, PERP, PES1, PEX14, PEX26, PEX6, PFKM, PGAP2, PGAP6, PGD, PGGHG, PGLYRP4, PGM2, PHACTR1, PHF14, PHF2, PHIP, PHKG1, PHLPP1, PI4KA, PIAS4, PIDD1, PIF1, PIGC, PIGM, PIGN, PIGP, PIGQ, PIGT, PIH1D1, PIK3AP1, PIK3C2A, PIK3CG, PIK3R1, PIK3R2, PIK3R6, PILRA, PIP4K2A, PIP4K2B, PIP4K2C, PIP5K1C, PITPNM1, PITRM1, PJA2, PJVK, PKN2, PLA2G12A, PLCB3, PLCG2, PLD2, PLD3, PLEK, PLEKHG1, PLEKHG2, PLEKHG7, PLEKHH3, PLIN3, PLK1, PLK3, PLK4, PLXNC1, PMFBP1, PML, PNKD, PNO1, PNP, PNPLA6, PNPO, PNRC1, POFUT2, POLDIP2, POLE, POLE4, POLI, POLQ, POLR1C, POLR1D, POLR1G, POLR1H, POLR2B, POLR2E, POLR3D, POLR3H, POMT1, PPARD, PPAT, PPFIA1, PPFIBP2, PPIE, PPIG, PPIL1, PPIP5K2, PPOX, PPP1CB, PPP1CC, PPP1R15A, PPP1R18, PPP2R3C, PPP4R2, PPP4R3A, PPP5C, PPP6R1, PRB4, PRCP, PRDM15, PRELID1, PRIMPOL, PRKCE, PRKD3, PRKDC, PRMT6, PRNP, PROSER1, PRPF18, PRPF19, PRPSAP1, PRR4, PRRC2B, PRSS54, PRXL2A, PSEN2, PSMB7, PSMB8, PSMB9, PSMC5, PSMD3, PSMD5, PSME4, PSMF1, PSMG1, PSPH, PTBP1, PTCH1, PTER, PTGR3, PTK2B, PTPN1, PTPN23, PTPN6, PTPRA, PUS10, PUS3, PXDC1, PXK, PYCR3, QDPR, QPCTL, QTMAN, QTRT2, R3HCC1L, R3HDM4, RAB11FIP1, RAB20, RAB40C, RAB8A, RAB8B, RABAC1, RABGAP1L, RABGGTB, RABL6, RAC2, RAD17, RAD18, RAD54B, RADIL, RAPGEF5, RARS1, RARS2, RASGRP1, RASGRP2, RASSF4, RBCK1, RBL2, RBM23, RBM33, RBM47, RBP5, RBSN, RCC1, RCC2, RDH5, REC8, RECQL4, RECQL5, REEP5, RELCH, RELL2, REPS1, RERE, RESF1, REST, RETSAT, RFTN1, RGL4, RGP1, RHEX, RHOBTB3, RHOD, RHOT1, RHOT2, RIC1, RIC3, RICTOR, RIDA, RIF1, RIGI, RILPL2, RIMBP2, RIN3, RINT1, RIOK2, RIOX1, RIOX2, RIPK3, RLF, RLIG1, RMI1, RMI2, RMND5A, RMP64, RNASE6, RNASEL, RNASET2, RNF13, RNF139, RNF141, RNF149, RNF157, RNF166, RNF181, RNF20, RNF207, RNF215, RNF26, RNF5, RNF6, RNF8, RPAP1, RPAP3, RPGRIP1L, RPL13, RPL18, RPL27A, RPN1, RPRD2, RPS16, RPS26, RPS5, RPS6KA2, RPS6KB1, RPS6KB2, RPS9, RPTOR, RPUSD2, RREB1, RRM1, RRP1, RRP12, RRP1B, RRP7A, RSF1, RSPH1, RTCB, RTF2, RTP4, RTTN, RUBCNL, RUFY2, RXRB, RYK, S1PR1, SAAL1, SACK1G, SACM1L, SACS, SALL2, SAMD9, SAMD9L, SAMSN1, SANBR, SAP18, SAPCD1, SAR1B, SART3, SAXO6, SBNO1, SBNO2, SCAF4, SCAMP3, SCFD2, SCO2, SCRIB, SCYL2, SDAD1, SDCCAG8, SEC22B, SEC23A, SEC24D, SEC61A2, SEH1L, SELENOI, SEMA4A, SEMA4B, SEPHS1, SEPTIN1, SEPTIN9, SERINC2, SERPINB8, SERPINF1, SERPINH1, SERTAD3, SESTD1, SETBP1, SETD2, SETDB2, SETMAR, SETX, SF3A1, SF3A3, SF3B1, SFI1, SFT2D1, SFXN1, SFXN4, SGF29, SGO2, SGSH, SGTA, SH2B3, SH2D3A, SH2D3C, SH3BP2, SH3PXD2A, SH3RF1, SH3TC1, SHC1, SHLD1, SHLD2, SHPK, SIDT2, SIL1, SIPA1, SIPA1L1, SIPA1L3, SIRT5, SIX5, SKA1, SKA3, SKAP1, SKIC2, SLC12A7, SLC12A9, SLC16A6, SLC16A7, SLC17A5, SLC17A9, SLC19A1, SLC1A1, SLC1A5, SLC23A2, SLC25A11, SLC25A26, SLC25A29, SLC25A32, SLC25A46, SLC29A3, SLC2A4RG, SLC30A5, SLC35B3, SLC35D4, SLC35E1, SLC35E4, SLC39A14, SLC39A6, SLC39A7, SLC3A2, SLC43A2, SLC44A2, SLC45A4, SLC4A2, SLC5A6, SLC61A1, SLC71A2, SLC7A11, SLC7A6OS, SLC7A7, SLC9A1, SLC9A8, SLC9B2, SLCO5A1, SLFN12, SLFN12L, SLFN13, SLX4, SLX4IP, SMARCA4, SMARCD2, SMC4, SMC5, SMCR8, SMG8, SMYD3, SMYD4, SNAPC2, SND1, SNED1, SNIP1, SNW1, SNX11, SNX19, SNX20, SNX29, SNX30, SNX6, SOAT1, SON, SORBS3, SORL1, SOS2, SP100, SP110, SP2, SPARC, SPATA2, SPATA6L, SPDL1, SPHK2, SPICE1, SPINT1, SPMIP4, SPNS3, SPRING1, SPRTN, SPSB3, SQSTM1, SRD5A3, SREBF2, SRGAP2, SRP19, SRP68, SRPK1, SRPRB, SRRM2, SRRT, SRSF4, SSNA1, SSTR3, SSX2IP, ST3GAL1, ST3GAL4, STAG1, STAG3, STAM, STAP2, STARD3, STAT1, STAT6, STK10, STK11IP, STK17A, STK17B, STK33, STK38L, STRADB, STT3A, STUB1, STX16, STX17, STYXL1, SUCO, SUGP1, SUGP2, SULF2, SUMF1, SUMF2, SUPT16H, SUPT20H, SUPT5H, SUSD1, SWAP70, SWT1, SYCE2, SYNE1, SYNGAP1, SYNM, SYT11, SYTL1, SZT2, TADA3, TAF10, TAF1C, TAF1D, TAF4B, TAF5L, TAF6, TAF8, TAMM41, TAOK2, TAP1, TAPBPL, TARBP1, TARS1, TAS2R19, TAS2R5, TASOR2, TBC1D10B, TBC1D14, TBC1D31, TBC1D4, TBC1D5, TBC1D7, TBCE, TBL3, TBX21, TCF19, TCF20, TCFL5, TCHP, TCN2, TCP1, TCP11L1, TCTN2, TDP2, TEC, TECPR1, TEF, TELO2, TEX261, TFCP2L1, TFG, TGFBRAP1, TGOLN2, THADA, THG1L, THOC5, TIAM2, TIE1, TIFA, TIGD2, TIMELESS, TIMM17A, TIMM44, TIPIN, TIRAP, TJP2, TLCD1, TLN1, TLR1, TLR10, TLR6, TM2D2, TM7SF2, TM9SF3, TMA16, TMBIM1, TMCC3, TMCO4, TMED6, TMEM109, TMEM128, TMEM131L, TMEM132A, TMEM135, TMEM140, TMEM143, TMEM156, TMEM175, TMEM186, TMEM216, TMEM218, TMEM234, TMEM242, TMEM259, TMEM260, TMEM39B, TMEM51, TMEM63A, TMEM67, TMEM70, TMEM86B, TMEM9, TMF1, TMPO, TMPRSS3, TMX1, TNFRSF10A, TNFRSF10B, TNFRSF13B, TNFRSF14, TNFRSF19, TNFRSF1A, TNFRSF1B, TNFRSF6B, TNFSF14, TNIP1, TNKS2, TNPO1, TNPO3, TNRC6A, TOB1, TOB2, TOLLIP, TOM1, TOMM7, TONSL, TOP3B, TOPBP1, TOPORS, TOR1AIP1, TOR1AIP2, TOR1B, TOR3A, TOX4, TP53, TP53BP1, TP53BP2, TP53RK, TP73, TPCN2, TPP2, TPRKB, TRAF3IP2, TRAF4, TRAK1, TRAP1, TRAPPC11, TRAPPC8, TRAPPC9, TRIB3, TRIM22, TRIM26, TRIM27, TRIM32, TRIM4, TRIM45, TRIM5, TRIM56, TRIM69, TRIO, TRIOBP, TRIP10, TRIP4, TRIP6, TRMO, TRMT6, TRMT61B, TRNT1, TRPA1, TRPV2, TRUB1, TSC22D1, TSEN54, TSNARE1, TSPAN12, TSPAN14, TSPYL1, TSPYL4, TSR1, TSTD2, TTC12, TTC13, TTC23, TTC27, TTC3, TTC4, TTC5, TTC7A, TTC9C, TTF1, TTF2, TTI2, TTLL12, TUBB6, TUBD1, TUBG2, TUBGCP6, TULP4, TUT7, TVP23A, TXNDC16, TXNRD1, TXNRD2, TYMS, TYW2, U2AF1, UACA, UBA6, UBAC2, UBD, UBE3A, UBE3C, UBOX5, UBP1, UBQLN4, UBR7, UBTF, UBXN11, UBXN2B, UBXN8, UCP2, UEVLD, UGGT1, UGGT2, ULK1, UQCRC2, URB2, UROD, USP16, USP18, USP20, USP21, USP34, USP36, USP47, USP49, USP6NL, USPL1, UTP14C, UTP15, UTP23, UTP4, UTP6, UTRN, VAMP1, VAMP5, VAMP8, VANGL1, VARS2, VAT1, VEZT, VIRMA, VPS16, VPS35L, VPS41, VPS50, VPS52, VPS8, VRK1, VRK2, VWA8, WARS2, WDFY1, WDR24, WDR25, WDR33, WDR35, WDR36, WDR4, WDR41, WDR43, WDR46, WDR59, WDR62, WDR7, WDR73, WDR75, WDR76, WDR90, WDR91, WDSUB1, WHAMM, WIPF1, WRAP73, WRNIP1, WSB1, WTAP, WWC1, WWOX, WWP2, XKR8, XPC, XPNPEP1, XPO5, XPO7, XRCC1, XRCC3, XRCC5, XRN1, XYLB, YARS1, YDJC, YIPF1, YJU2, YME1L1, YPEL1, YPEL5, YTHDF1, YWHAB, ZACN, ZBED4, ZBTB34, ZBTB40, ZBTB41, ZBTB49, ZBTB5, ZBTB7B, ZC3H12A, ZC3H4, ZC3H6, ZC3H7B, ZC3HAV1, ZCCHC10, ZCCHC2, ZCCHC4, ZCCHC9, ZDHHC5, ZDHHC6, ZDHHC7, ZFAT, ZFC3H1, ZFP36L1, ZFP91, ZFPM1, ZFYVE19, ZFYVE21, ZFYVE26, ZFYVE27, ZHX2, ZKSCAN2, ZKSCAN3, ZKSCAN4, ZKSCAN8, ZMYM5, ZNF132, ZNF133, ZNF14, ZNF140, ZNF141, ZNF146, ZNF160, ZNF17, ZNF174, ZNF180, ZNF181, ZNF20, ZNF213, ZNF215, ZNF221, ZNF227, ZNF23, ZNF234, ZNF235, ZNF256, ZNF264, ZNF276, ZNF28, ZNF30, ZNF326, ZNF333, ZNF335, ZNF33A, ZNF343, ZNF350, ZNF354A, ZNF37A, ZNF395, ZNF404, ZNF407, ZNF419, ZNF432, ZNF438, ZNF44, ZNF446, ZNF45, ZNF468, ZNF48, ZNF480, ZNF490, ZNF493, ZNF512B, ZNF518B, ZNF525, ZNF529, ZNF543, ZNF544, ZNF548, ZNF550, ZNF554, ZNF557, ZNF566, ZNF57, ZNF584, ZNF586, ZNF592, ZNF598, ZNF606, ZNF608, ZNF609, ZNF614, ZNF615, ZNF623, ZNF625, ZNF626, ZNF641, ZNF646, ZNF653, ZNF654, ZNF668, ZNF671, ZNF682, ZNF697, ZNF701, ZNF708, ZNF710, ZNF737, ZNF738, ZNF75A, ZNF76, ZNF765, ZNF772, ZNF773, ZNF777, ZNF780A, ZNF792, ZNF799, ZNF8, ZNF805, ZNF813, ZNF83, ZNF839, ZNF841, ZNHIT1, ZNRD2, ZRANB1, ZSCAN12, ZSCAN26, ZSCAN29, ZSCAN31, ZSCAN32, ZSWIM3, ZSWIM8, ZUP1, ZWILCH, ZWINT, ZXDC
